Paper: PMC9236774
Source: Rummagene, which extracts columns of genes from supplementary tables. Genes are given as human symbols even where the study used another organism, and not in the table's order.

Column: DM2022-1606404.nxml--Unnamed_0
Caption: into multivariate Cox regression, which identified 15 hub TCIGs as the independent prognostic factors (**Table 2**)  The multivariate Cox regression analysis between 23 markers and OS in THCAHSPA1BCXCL5SIGLEC15COLEC12AZU1APODNFATC2SEMA6BAGRPBMP8AIL20RATGFBR3LRRK2CDKN2AGLI1
Genes (15): AGRP APOD AZU1 BMP8A CDKN2A COLEC12 CXCL5 GLI1 HSPA1B IL20RA LRRK2 NFATC2 SEMA6B SIGLEC15 TGFBR3
